Paper: PMC3305973
Gene lists read by software from the paper's tables and supplementary files (Rummagene). Names were converted to human gene symbols, whatever the organism studied; row order is not kept.

Column: bjc20127a.nxml--Unnamed_0
Caption: with sensitivity to enzastaurin, were identified based on the biological functions of altered/associated genes (**Table 1**)  Unique genes correlated with sensitivity to enzastaurinDUSP1ILF3LITAFJAK1COPS7BRAD23ATNFAIP1MIRN21///TMEM49PSEN1PPAP2AIGF1RSART3NDFIP1MLPHSEMA3CUGDH
Genes (15): COPS7B, PSEN1, TNFAIP1, JAK1, MLPH, ILF3, RAD23A, DUSP1, SART3, LITAF, UGDH, IGF1R, PLPP1, NDFIP1, SEMA3C
